Source: Rummagene, which extracts columns of genes from supplementary tables. Genes are given as human symbols even where the study used another organism, and not in the table's order.

Genes (10): ATG2A, CABP1, CFAP46, CSPG4, DACH1, GALNT9, IRF2BPL, KBTBD13, KRT81, WNK1
Column: pone.0119482.s003.doc-0-Gene_Symbol
Caption: case were singe heterozygous. A total of 10 genes met the criteria mentioned above (**S3 Table**)  Overview of candidate genes with variants in no less than two individuals.(DOC)  Click here for additional data file

Paper: PMC4349638
